Source: Rummagene, which extracts columns of genes from supplementary tables. Genes are given as human symbols even where the study used another organism, and not in the table's order.

Genes (8): ACADSB, COQ9, ME1, ALDH3A1, NDUFA3, HADHA, ABHD14A, ENAH
Column: ao5c02274.nxml-1-Unnamed_1

Genes (41): HMGA1, PTPRS, EIF4G3, ARHGAP1, TSPAN7, NECTIN1, RPS7, NAXE, MTSS1, ACTR3B, TENM3, SRSF11, SMC3, SRC, BCR, TARS1, RNF126, MTSS2, H2AX, PSMD3, CPSF6, TMEM72, AKAP13, TMX1, ACADSB, RAB3B, PIK3C3, STRBP, MAGI2, CDH11, HDGF, PDCD10, RGS6, GPX8, PRMT5, EIF3G, HADHA, AVL9, PTMA, TACC2, ANAPC1
Column: ao5c02274.nxml-2-Unnamed_1

Genes (18): FMNL1, SORBS2, SLC25A11, ATP5PB, AMOTL1, EPRS1, FGA, ADK, CISD2, ARHGAP42, AHSG, EDF1, PAK2, FGB, SFN, PRKCG, HAPLN4, SLC9A1
Column: ao5c02274.nxml-3-Unnamed_1

Genes (24): GNAQ, PLCXD3, CACNA1E, NECAB2, S100A1, BRSK2, RMDN3, TKTL1, CTNNBIP1, CALCOCO1, IDE, PGM2, HDGFL3, TIAM1, GMPPA, GIGYF1, ACTR3B, GMPPB, RYR2, IGFBP7, MCCC1, MATK, NECAB1, GMPR
Column: ao5c02274.nxml-4-Unnamed_1

Genes (7): SLTM, FAF2, PRXL2A, PRDX5, ACIN1, GZMB, CTBP2
Column: ao5c02274.nxml-5-Unnamed_1

Paper: PMC12163634
